Paper: PMC6864272
Source: Rummagene, which extracts columns of genes from supplementary tables. Genes are given as human symbols even where the study used another organism, and not in the table's order.

Column: NIHMS1539232-supplement-sup_dataset4.xlsx-Rucaparib-Gene_Symbol; NIHMS1539232-supplement-sup_dataset4.xlsx-Final_List-Gene_Symbol
Caption: the dataset identifiers PXD014838 (Supplementary Dataset 1), PXD014836 and PXD014837 (Supplementary Datasets 2–3), PXD014840 (**Supplementary Datasets 4**)
Genes (98): PCYOX1 MECP2 LIG3 RCC2 LRP2 DDOST NOP14 KPNB1 ZNF512 CACNA1G CMYA5 ZNF384 RSBN1 CPPED1 EWSR1 SRSF2 ZDHHC16 ADPRS PLTP MYH10 TULP1 EPHA6 DHCR7 TIMELESS SNRNP70 DDX53 KCNS2 OPA1 DIDO1 HNRNPU NXF1 TCF20 GON4L PPFIA1 SRBD1 DLX1 RBMX HSP90B1 DHX15 CTTN CASC3 DYRK1A GANAB CHD1L TOP1 ALDOC HSP90AA1 BBS2 TOP2A CTDP1 DDX21 C18orf54 TRIM29 INSYN2A TAF15 MDN1 RFC1 BZW1 RAI1 SRGAP2 TRPV2 CAVIN4 ZNF579 MACROH2A1 USP9Y SSTR3 HDAC9 MRPL30 ACTN1 FUS KDM4D HOXC11 ACAT1 MPIG6B FEN1 TGDS ATP10D HOXA1 ECHS1 HSPA6 SETD2 NEUROD1 LTBP4 MMAA BLZF1 COL5A1 GLG1 CHD7 DKC1 ATXN7L3 NUCLEOLIN HSPA8 ATRX PARP1 ENO1 PRICKLE3 EZH1 SYNE2

Column: NIHMS1539232-supplement-sup_dataset4.xlsx-iRucaprib-Gene_Symbol; NIHMS1539232-supplement-sup_dataset4.xlsx-Final_List-Gene_Symbol_1
Caption: the dataset identifiers PXD014838 (Supplementary Dataset 1), PXD014836 and PXD014837 (Supplementary Datasets 2–3), PXD014840 (**Supplementary Datasets 4**)
Genes (117): HNRNPUL1 NELL1 TNPO1 CMYA5 IQCC PPID UBC SNRNP70 RBM28 SCD SUPT6H HOXC13 CHTOP CSF1R SPINT1 ZFTA ALDOC HMGB3 USP34 CAVIN4 SF3A2 SCML1 TGFBR3L TAF9 APOE XRCC1 CASC3 PARP1 CCDC28B TMED1 LIG3 NUCLEOLIN GNA11 ST14 PRKAR2B NFIB SPTB NXF1 HOXA1 RCC2 HNRNPA0 ZNF512 DAD1 SPEN MACROH2A1 TAF15 TIMELESS ATRX TCF20 GTF2I FOXC2 WDR33 HNRNPR FEN1 ADD1 PCNA SATB2 CUL9 NUTM2A TBC1D23 TKT CCRL2 CHD6 TOP1 ARPC5 FUS RFC1 MYO10 CHD2 HERC1 DHCR7 EWSR1 HSPA8 TOP2A FOXD4L5 HNRNPU GALNT2 CYC1 CRK HSPA6 NOTCH2 TCOF1 SLC39A7 CCDC12 NONO FSIP2 DHX15 GATA6 TUBB MOB2 CDH7 MPG MCMBP KAT5 ZNF469 HNRNPL ATXN7 VPS52 APLP1 DDX21 SRBD1 CHD1L RAI1 ALYREF REXO2 FANCD2 RBMX CYB5R3 PCYOX1 ARSL RBMXL3 CYP1A2 CDK19 FADS1 FMN1 MRPL30 MTMR1

Column: NIHMS1539232-supplement-sup_dataset5.xlsx-Rucaparib-Gene_Symbol; NIHMS1539232-supplement-sup_dataset5.xlsx-Final_List-Gene_Symbol
Caption: identifiers PXD014838 (Supplementary Dataset 1), PXD014836 and PXD014837 (Supplementary Datasets 2–3), PXD014840 (Supplementary Datasets 4–**5**)
Genes (112): HNRNPL FLNA RAI1 FLNB FOXC1 ALYREF NFIA PPP1R10 THADA CBX4 SRBD1 HSPA8 NONO THUMPD2 FUS ZNF384 SYT6 ILDR2 NUCLEOLIN NKX2-1 FYTTD1 TAF15 FEN1 OSBP CLCA2 FOXC2 AHR HNRNPUL1 HNRNPA1 MTF2 UBC PDIA3 HNRNPA3 TLNRD1 GAR1 HNRNPA0 PRRC2A DRC11 BAZ1B WDR33 TOP1 NXT2 CHTOP PCNA LIG3 NELL1 TOP2B SMC3 UBTF MACROH2A1 NOTCH2 RPUSD2 HNRNPD NFIB UTP3 CHD1L ACTA2 ACLY DDX5 DUSP11 ALDOA HEYL RECQL4 BEST4 RYR2 DEK ENO1 PAPOLA HNRNPU MPG GATA6 CEBPB ALDOC PPIB PKM BCLAF3 KIF22 HNRNPR SFPQ ZNF593 NFIX TUBB YWHAQ RUNX3 PARP1 SYNJ2 ATXN7L3 SPINT1 LRRC37A2 CEP104 DDX21 ZNF512 IQGAP2 DEGS2 XRCC1 MUTYH EWSR1 ACTB DHX15 DDX17 NFIC RBMX KMT5B PHLDB1 HOXC13 TOP2A AHDC1 RDH13 GTF2I HYOU1 CHD2 RBMXL3

Column: NIHMS1539232-supplement-sup_dataset5.xlsx-iRucaparib-TP3-Gene_Symbol; NIHMS1539232-supplement-sup_dataset5.xlsx-Final_List-Gene_Symbol_1
Caption: identifiers PXD014838 (Supplementary Dataset 1), PXD014836 and PXD014837 (Supplementary Datasets 2–3), PXD014840 (Supplementary Datasets 4–**5**)
Genes (113): CHD2 HSP90AA1 NFIA METAP1 CDCA8 ABCA6 MPG ZNF7 EMX1 HNRNPUL1 NONO BRMS1 DDX21 RBM28 HSPA8 ZNF384 UBC ACTB ZNF574 GAR1 ALYREF TRIM41 TUBA1C SPOCD1 CBX4 EDC4 HNRNPA3 KIF22 MRPL30 MUTYH RBMXL3 SEC31A FEN1 CRYBG2 PAXBP1 DDX5 BCLAF3 AGAP3 SRBD1 FOXC2 GATA6 RCC2 LIG3 NFIC NMRK2 EWSR1 PYGO2 DYNC1H1 BSN TCF20 SGSM2 CEBPB SLC39A6 NFIB ACTBL2 GNL1 ENO1 MACROH2A1 TUBA1B HOXC13 SMC3 TBCEL HNRNPR DEK HOXA1 NOTCH2 FOXC1 YY1 RUNX3 DUSP11 PKM NUCLEOLIN CHTOP PCNA WDR33 PRRC2A TOP2B EBNA1BP2 ZNF512 PARP1 PNKP B3GAT2 NKX2-1 MTUS2 AHR THUMPD2 HNRNPL CIRBP FYTTD1 TOP2A ZNF540 MDN1 HNRNPD MAFF FUS ALKBH5 IFT172 CHD7 RPL23A NXF1 HNRNPU CHD1L GTF2I EOMES RBMX HNRNPA0 EIF4G1 ALDOC NXT2 GALK2 ZFX KIAA1586 TAF15

Column: NIHMS1539232-supplement-sup_dataset2.xlsx-Heat-map-Proteins; NIHMS1539232-supplement-sup_dataset2.xlsx-Heat-map-Proteins_1; NIHMS1539232-supplement-sup_dataset2.xlsx-Heat-map-Proteins_2
Caption: PRIDE partner repository with the dataset identifiers PXD014838 (Supplementary Dataset 1), PXD014836 and PXD014837 (**Supplementary Datasets 2**)
Genes (24): GSPT1 PARP9 MEIS2 XRCC6 H4C1 PARP16 PARP14 PARP1 RPA1 ALDH9A1 PRDX3 CSNK1A1 PARP12 GLUD1 IMPDH2 ZFP91 PARP4 IMPDH1 ALDH2 H6PD PARP2 LIG3 TNKS XRCC5
